Paper: PMC6030214 (part 2 of 3)
Source: Rummagene, which extracts columns of genes from supplementary tables. Genes are given as human symbols even where the study used another organism, and not in the table's order.

Column: 41467_2018_5016_MOESM7_ESM.xls-Sheet1-Unnamed_167
Caption: only a few known TFs were recovered as unique hubs (Table 2; Supplementary Data **4**)  Supplementary Data 4
Genes (7): TFE3, RELA, CNBP, HSF1, TADA3, NR1H2, RNF4

Column: 41467_2018_5016_MOESM7_ESM.xls-Sheet1-Unnamed_168
Caption: only a few known TFs were recovered as unique hubs (Table 2; Supplementary Data **4**)  Supplementary Data 4
Genes (10): HOXD4, ZNF626, ZNF107, ZNF324B, RBL1, ZNF142, SOHLH2, ZBTB3, DLX5, BRCA1

Column: 41467_2018_5016_MOESM7_ESM.xls-Sheet1-Unnamed_169
Caption: only a few known TFs were recovered as unique hubs (Table 2; Supplementary Data **4**)  Supplementary Data 4
Genes (11): KLF14, HSF4, TCFL5, ZNF469, MBD3, HOXC5, BATF2, ZSCAN5A, C2, ZNF773, ACTN2

Column: 41467_2018_5016_MOESM7_ESM.xls-Sheet1-Unnamed_170
Caption: only a few known TFs were recovered as unique hubs (Table 2; Supplementary Data **4**)  Supplementary Data 4
Genes (7): PSMC3, PDLIM1, MYBL2, HMGB1, HMGA1, CEBPZ, GLI3

Column: 41467_2018_5016_MOESM7_ESM.xls-Sheet1-Unnamed_171
Caption: only a few known TFs were recovered as unique hubs (Table 2; Supplementary Data **4**)  Supplementary Data 4
Genes (6): PSIP1, RNF138, YWHAB, DDX5, RORC, MED16

Column: 41467_2018_5016_MOESM7_ESM.xls-Sheet1-Unnamed_172
Caption: only a few known TFs were recovered as unique hubs (Table 2; Supplementary Data **4**)  Supplementary Data 4
Genes (9): ID1, COPS5, ID3, SRA1, SATB1, TBL1XR1, ID2, TSC22D1, SOHLH1

Column: 41467_2018_5016_MOESM7_ESM.xls-Sheet1-Unnamed_173
Caption: only a few known TFs were recovered as unique hubs (Table 2; Supplementary Data **4**)  Supplementary Data 4
Genes (10): SPEN, ZNF287, ZNF800, ZNF281, ARID1A, ZNF322, NR3C1, ZNF24, MGA, RBL1

Column: 41467_2018_5016_MOESM7_ESM.xls-Sheet1-Unnamed_174
Caption: only a few known TFs were recovered as unique hubs (Table 2; Supplementary Data **4**)  Supplementary Data 4
Genes (10): BMAL2, TFEB, ZNF132, HOXB8, THAP2, RBAK, NCOA2, HOXD3, STAT2, ZNF10

Column: 41467_2018_5016_MOESM7_ESM.xls-Sheet1-Unnamed_175
Caption: only a few known TFs were recovered as unique hubs (Table 2; Supplementary Data **4**)  Supplementary Data 4
Genes (10): CREB5, HOXA5, HOXA6, HOXA4, ZNF646, MAEL, EBF1, HOXC8, NR2F1, FOXP2

Column: 41467_2018_5016_MOESM7_ESM.xls-Sheet1-Unnamed_176
Caption: only a few known TFs were recovered as unique hubs (Table 2; Supplementary Data **4**)  Supplementary Data 4
Genes (9): FLI1, ZNF341, POU2AF1, FOXJ1, EGR2, EGR3, AFF2, IFNB1, INSM1

Column: 41467_2018_5016_MOESM7_ESM.xls-Sheet1-Unnamed_177
Caption: only a few known TFs were recovered as unique hubs (Table 2; Supplementary Data **4**)  Supplementary Data 4
Genes (10): MAFA, NPAS4, DCC, ZNF215, NFATC2, ZSCAN5A, FOS, DBX1, ZFP69B, ZNF695

Column: 41467_2018_5016_MOESM7_ESM.xls-Sheet1-Unnamed_178
Caption: only a few known TFs were recovered as unique hubs (Table 2; Supplementary Data **4**)  Supplementary Data 4
Genes (10): EMX1, HSF2BP, SOHLH1, CITED1, HOXA4, SPDEF, ASCL1, LHX8, SCRT1, HOXD1

Column: 41467_2018_5016_MOESM7_ESM.xls-Sheet1-Unnamed_179
Caption: only a few known TFs were recovered as unique hubs (Table 2; Supplementary Data **4**)  Supplementary Data 4
Genes (9): EGR1, FOS, SOX15, MYBL2, NR6A1, FOXM1, FOSB, MAF, CNBP

Column: 41467_2018_5016_MOESM7_ESM.xls-Sheet1-Unnamed_180
Caption: only a few known TFs were recovered as unique hubs (Table 2; Supplementary Data **4**)  Supplementary Data 4
Genes (9): TCF3, ID2, HSF2, CREBBP, HOXC9, SIX1, KLF10, BBX, HOXB7

Column: 41467_2018_5016_MOESM7_ESM.xls-Sheet1-Unnamed_181
Caption: only a few known TFs were recovered as unique hubs (Table 2; Supplementary Data **4**)  Supplementary Data 4
Genes (10): BACH2, ETV1, BATF2, FLI1, DYRK1B, ARID3B, CNOT4, BMAL1, BHLHE40, BLZF1

Column: 41467_2018_5016_MOESM7_ESM.xls-Sheet1-Unnamed_182
Caption: only a few known TFs were recovered as unique hubs (Table 2; Supplementary Data **4**)  Supplementary Data 4
Genes (10): IRX2, SSX1, OTX2, FOXL2, INSM2, POU6F1, FOXF2, CTCFL, PITX1, NFATC2

Column: 41467_2018_5016_MOESM7_ESM.xls-Sheet1-Unnamed_183
Caption: only a few known TFs were recovered as unique hubs (Table 2; Supplementary Data **4**)  Supplementary Data 4
Genes (10): OTP, CCNE1, UTF1, ZNF613, ZIM2, GATA3, VSX2, THAP9, ZNF485, HDX

Column: 41467_2018_5016_MOESM7_ESM.xls-Sheet1-Unnamed_184
Caption: only a few known TFs were recovered as unique hubs (Table 2; Supplementary Data **4**)  Supplementary Data 4
Genes (10): BACH1, CRIP2, CAPN15, CUX1, CREB3L4, CSDC2, ANHX, ARHGAP35, ASCL2, CREB3L2

Column: 41467_2018_5016_MOESM5_ESM.xls-known_identity_TFs-Unnamed_3
Caption: list of TFs known to maintain cell subpopulation identities is shown in (Supplementary Data **2**)  Supplementary Data 2
Genes (99): MAFB, HOPX, FOXP2, GSX2, HMGB1, ERG, SOX18, IKZF1, REST, CTNNB1, FOXA1, FOXJ1, KLF6, MESP1, SP9, MGA, MYT1L, LHX2, GATA2, TBR1, EBF1, KLF4, EOMES, OLIG1, MAFA, ID2, AHR, DLX2, ISL1, HBP1, IRF8, NEUROD1, CERS4, PITX1, SOX7, BARHL1, DLX5, GFI1B, HNF1B, SP3, PITX3, IRX1, INSM1, TBX4, BCL11B, SOX9, GATA3, RUNX1, CDX1, NKX6-1, PAX4, CDX2, DLX1, TF, MYSM1, NEUROG3, OTX2, SALL1, DDX5, KLF1, KLF13, SP8, DLX6, FOXA2, ASCL1, PHOX2A, POU5F1, NFE2L2, EGR1, ARX, CEBPA, PRDM14, HES1, ZIC3, TAL1, GATA1, HMGA2, NR2F1, HNF4A, HSF1, NANOG, NKX2-2, SOX10, MEIS2, GATA4, PAX6, LMX1A, NR5A2, ID3, GATA6, NR4A2, NFIB, HOXB5, ESRRB, MAF, SOX2, HHEX, PDX1, ELF5

Column: 41467_2018_5016_MOESM8_ESM.xls-Sheet1-Supplementary_Data_5_Top_10_ties_included_JSD_TFs_in_each_cell_subpopulation
Caption: JSD predicted at least one TF in 33 % cell subpopulations in contrast to 8**5**  Supplementary Data 5
Genes (18): ZGLP1, NR1H3, EGR3, POU2F2, BNC2, HES3, MSX1, ZFP3, SNAI3, HP, ERG, PRDM1, NFE2, HSF4, GRHL3, TBX19, SP9, EBF3

Column: 41467_2018_5016_MOESM8_ESM.xls-Sheet1-Unnamed_1
Caption: JSD predicted at least one TF in 33 % cell subpopulations in contrast to 8**5**  Supplementary Data 5
Genes (47): NOTO, PMS1, ZSCAN20, HOXA2, ARID3C, FEZF2, LHX6, GLI2, SCX, ARNT2, SOX8, NFATC4, YBX2, FOXD1, WDHD1, SPIB, ZEB1, ZNF276, SNAI2, NOBOX, LHX9, TFAP2C, CREB3L4, MEIS1, RUNX2, FOXA3, OTX2, RXRB, MLXIPL, POU3F2, ZFP14, TCF21, CRX, TBX3, STAT4, TBX4, NR1I2, TBX6, ZFP82, ZBTB3, GATA3, ZFHX4, SOX7, INSM2, TBX20, PRDM6, EN1

Column: 41467_2018_5016_MOESM8_ESM.xls-Sheet1-Unnamed_2
Caption: JSD predicted at least one TF in 33 % cell subpopulations in contrast to 8**5**  Supplementary Data 5
Genes (11): ZNF483, INSM1, HES7, TOX2, NR2E1, ZBTB12, SP5, AGTR2, PHOX2A, GFI1, MESP2

Column: 41467_2018_5016_MOESM8_ESM.xls-Sheet1-Unnamed_3
Caption: JSD predicted at least one TF in 33 % cell subpopulations in contrast to 8**5**  Supplementary Data 5
Genes (14): EGR4, HOXD10, OLIG3, DMBX1, MYF6, RBPJL, PRDM12, PAX1, HEY2, SIX6, ISX, SOX8, POU2F3, FOXO6

Column: 41467_2018_5016_MOESM8_ESM.xls-Sheet1-Unnamed_4
Caption: JSD predicted at least one TF in 33 % cell subpopulations in contrast to 8**5**  Supplementary Data 5
Genes (9): HOXA6, PRDM1, KDM5D, PAX4, IKZF3, MYNN, MYB, BHLHA15, IRF4

Column: 41467_2018_5016_MOESM8_ESM.xls-Sheet1-Unnamed_5
Caption: JSD predicted at least one TF in 33 % cell subpopulations in contrast to 8**5**  Supplementary Data 5
Genes (11): PITX2, ESX1, HES7, HOXC9, POU5F1, HOXC13, HELT, PAX9, ISL2, HOXC6, NEUROD6

Column: 41467_2018_5016_MOESM8_ESM.xls-Sheet1-Unnamed_6
Caption: JSD predicted at least one TF in 33 % cell subpopulations in contrast to 8**5**  Supplementary Data 5
Genes (9): SALL3, NR2E3, ZIC5, UBTFL1, BARHL1, MIXL1, DMRT1, PAX2, RORB

Column: 41467_2018_5016_MOESM8_ESM.xls-Sheet1-Unnamed_7
Caption: JSD predicted at least one TF in 33 % cell subpopulations in contrast to 8**5**  Supplementary Data 5
Genes (35): KLF14, CUX2, TBX6, TAL2, PITX1, TUB, MEOX1, POU4F2, TFEC, BHLHE22, PROX1, TFAP2C, DMRTA2, BCL6B, HOPX, NEUROG3, AIRE, MYOD1, NKX2-2, RFX6, SOX15, MEOX2, KLF8, HOXD9, YBX2, HOXA10, SOX18, LHX8, MSC, OVOL1, TBX1, ESRRG, LBX2, SPIC, FOXI1

Column: 41467_2018_5016_MOESM8_ESM.xls-Sheet1-Unnamed_8
Caption: JSD predicted at least one TF in 33 % cell subpopulations in contrast to 8**5**  Supplementary Data 5
Genes (9): HOXC10, SOX7, PAX5, TBR1, HOXD11, HOXB8, INSM1, NKX2-4, SPIB

Column: 41467_2018_5016_MOESM8_ESM.xls-Sheet1-Unnamed_11
Caption: JSD predicted at least one TF in 33 % cell subpopulations in contrast to 8**5**  Supplementary Data 5
Genes (6): HELT, TFAP2D, TCF3, ZBTB24, NFATC1, NR6A1

Column: 41467_2018_5016_MOESM8_ESM.xls-Sheet1-Unnamed_12
Caption: JSD predicted at least one TF in 33 % cell subpopulations in contrast to 8**5**  Supplementary Data 5
Genes (7): SREBF1, MGA, KLF15, SMAD5, ZIK1, BCL6B, TCFL5

Column: 41467_2018_5016_MOESM8_ESM.xls-Sheet1-Unnamed_13
Caption: JSD predicted at least one TF in 33 % cell subpopulations in contrast to 8**5**  Supplementary Data 5
Genes (7): NEUROG2, RFX1, ZBTB6, SOX13, PAX7, NFKB2, GATA6

Column: 41467_2018_5016_MOESM8_ESM.xls-Sheet1-Unnamed_14
Caption: JSD predicted at least one TF in 33 % cell subpopulations in contrast to 8**5**  Supplementary Data 5
Genes (7): ZBTB39, ESX1, NEUROD4, SOX2, ZFP90, MSX2, ID1

Column: 41467_2018_5016_MOESM8_ESM.xls-Sheet1-Unnamed_15
Caption: JSD predicted at least one TF in 33 % cell subpopulations in contrast to 8**5**  Supplementary Data 5
Genes (8): ZNF496, RNF138, RLF, SOX15, RARG, TFAP2A, HNF1A, HMGXB4

Column: 41467_2018_5016_MOESM8_ESM.xls-Sheet1-Unnamed_16
Caption: JSD predicted at least one TF in 33 % cell subpopulations in contrast to 8**5**  Supplementary Data 5
Genes (11): MYT1L, IKZF1, GATA1, NEUROD4, TBX21, POU4F1, DMRTA1, NEUROG2, SCRT1, INSM2, EOMES

Column: 41467_2018_5016_MOESM8_ESM.xls-Sheet1-Unnamed_17
Caption: JSD predicted at least one TF in 33 % cell subpopulations in contrast to 8**5**  Supplementary Data 5
Genes (24): SP9, GSX1, ASCL3, PRDM13, PTF1A, MESP2, DLX6, KLF8, ALX3, TBX1, ARID3C, PGR, HSF5, TFAP2E, EGR4, ZGLP1, GATA3, E2F8, NFATC2, TWIST1, CERS3, LYL1, ST18, BCL11B

Column: 41467_2018_5016_MOESM8_ESM.xls-Sheet1-Unnamed_18
Caption: JSD predicted at least one TF in 33 % cell subpopulations in contrast to 8**5**  Supplementary Data 5
Genes (31): TSHZ3, ZBTB16, POU3F1, SIX2, SMAD9, NKX2-4, GLIS1, KLF1, ASCL2, GATA5, EBF1, MAFB, NEUROG1, RFX8, PAX9, FOXR2, IRF4, IRF8, ALX4, RXRG, ESR2, BMAL2, MSC, MYRFL, IRX2, PHOX2A, TBR1, ZSCAN5B, LIN28A, MITF, NEUROD2

Column: 41467_2018_5016_MOESM8_ESM.xls-Sheet1-Unnamed_19
Caption: JSD predicted at least one TF in 33 % cell subpopulations in contrast to 8**5**  Supplementary Data 5
Genes (25): OVOL1, SALL4, HOXB6, NKX3-2, BCL6B, FOXI2, BNC2, FOXI3, TUB, FOSL2, PLAG1, KLF5, SOX18, ZIC1, ZNF483, REL, HSF4, ELF4, ERG, AHR, ZBTB42, SIX1, PRRX2, NFE2, KLF2

Column: 41467_2018_5016_MOESM8_ESM.xls-Sheet1-Unnamed_20
Caption: JSD predicted at least one TF in 33 % cell subpopulations in contrast to 8**5**  Supplementary Data 5
Genes (13): LHX2, SOX8, EBF2, ALX4, ESX1, AR, ZFHX4, RARB, SNAI2, TEAD4, FOXP2, TLX1, POU3F2

Column: 41467_2018_5016_MOESM8_ESM.xls-Sheet1-Unnamed_21
Caption: JSD predicted at least one TF in 33 % cell subpopulations in contrast to 8**5**  Supplementary Data 5
Genes (15): ZFP41, SIX4, HEY1, SOX5, TCF7, MXD3, GSC, HES5, ZBTB8B, FOXD3, BARHL2, HMBOX1, MZF1, PAX3, HHEX

Column: 41467_2018_5016_MOESM8_ESM.xls-Sheet1-Unnamed_22
Caption: JSD predicted at least one TF in 33 % cell subpopulations in contrast to 8**5**  Supplementary Data 5
Genes (9): PEG3, EVX1, ZFP14, SALL2, SP8, LEF1, HSF5, IKZF2, IRX3

Column: 41467_2018_5016_MOESM8_ESM.xls-Sheet1-Unnamed_23
Caption: JSD predicted at least one TF in 33 % cell subpopulations in contrast to 8**5**  Supplementary Data 5
Genes (14): SMAD9, IRX5, HOXC8, HOXA6, NFE2, BMAL2, ZNF418, ESR2, SIM1, DMRTA2, ZNF112, ASCL3, OTX1, ELK3

Column: 41467_2018_5016_MOESM8_ESM.xls-Sheet1-Unnamed_24
Caption: JSD predicted at least one TF in 33 % cell subpopulations in contrast to 8**5**  Supplementary Data 5
Genes (7): HDX, TBR1, CUX2, PAX1, HOXC9, BCL6B, TBX5

Column: 41467_2018_5016_MOESM8_ESM.xls-Sheet1-Unnamed_25
Caption: JSD predicted at least one TF in 33 % cell subpopulations in contrast to 8**5**  Supplementary Data 5
Genes (6): MBD4, ZBTB38, ZBTB40, HOXA10, ZNF18, PRDM8

Column: 41467_2018_5016_MOESM8_ESM.xls-Sheet1-Unnamed_26
Caption: JSD predicted at least one TF in 33 % cell subpopulations in contrast to 8**5**  Supplementary Data 5
Genes (10): TSHZ2, PDX1, UNCX, ZFP3, RARG, ATF7, HOXC13, DMRTA1, DLX3, ZFP28

Column: 41467_2018_5016_MOESM8_ESM.xls-Sheet1-Unnamed_27
Caption: JSD predicted at least one TF in 33 % cell subpopulations in contrast to 8**5**  Supplementary Data 5
Genes (8): SP9, HES2, HOXD3, TULP3, PBX3, PROX2, ZSCAN12, GLIS2

Column: 41467_2018_5016_MOESM8_ESM.xls-Sheet1-Unnamed_28
Caption: JSD predicted at least one TF in 33 % cell subpopulations in contrast to 8**5**  Supplementary Data 5
Genes (9): MSX2, FOXA2, PROP1, BARHL1, OSR2, HOXA10, HAND2, LHX8, SIX6

Column: 41467_2018_5016_MOESM8_ESM.xls-Sheet1-Unnamed_29
Caption: JSD predicted at least one TF in 33 % cell subpopulations in contrast to 8**5**  Supplementary Data 5
Genes (8): DMRT3, OTX2, FOXJ1, RORC, DLX4, CDX1, IRX5, MYB

Column: 41467_2018_5016_MOESM8_ESM.xls-Sheet1-Unnamed_30
Caption: JSD predicted at least one TF in 33 % cell subpopulations in contrast to 8**5**  Supplementary Data 5
Genes (10): ZIC3, SOX17, ZBTB42, SOX7, NFE2, HOXA5, SOX18, SHOX2, FOXQ1, MEOX1

Column: 41467_2018_5016_MOESM8_ESM.xls-Sheet1-Unnamed_31
Caption: JSD predicted at least one TF in 33 % cell subpopulations in contrast to 8**5**  Supplementary Data 5
Genes (10): ALX3, HOXA9, GCM2, TBX15, NKX2-4, FOXA1, ALX1, NKX6-1, FOXH1, POU1F1

Column: 41467_2018_5016_MOESM8_ESM.xls-Sheet1-Unnamed_32
Caption: JSD predicted at least one TF in 33 % cell subpopulations in contrast to 8**5**  Supplementary Data 5
Genes (10): PITX3, SP8, DMRT2, DLX2, FEZF1, SP9, DLX6, MESP1, DLX5, DLX1

Column: 41467_2018_5016_MOESM8_ESM.xls-Sheet1-Unnamed_33
Caption: JSD predicted at least one TF in 33 % cell subpopulations in contrast to 8**5**  Supplementary Data 5
Genes (10): LIN28A, SPI1, HOXA2, CTCFL, PITX1, SPIC, IRF4, HMX2, IRF8, TFEC

Column: 41467_2018_5016_MOESM8_ESM.xls-Sheet1-Unnamed_34
Caption: JSD predicted at least one TF in 33 % cell subpopulations in contrast to 8**5**  Supplementary Data 5
Genes (7): RFX6, FOXD4, ELF3, NKX6-2, GSC2, FOXD2, TBX21

Column: 41467_2018_5016_MOESM8_ESM.xls-Sheet1-Unnamed_35
Caption: JSD predicted at least one TF in 33 % cell subpopulations in contrast to 8**5**  Supplementary Data 5
Genes (10): NOBOX, HOXD9, EBF2, TCF23, FOXP3, NR5A1, HELT, NKX3-2, IRX1, PRDM14

Column: 41467_2018_5016_MOESM8_ESM.xls-Sheet1-Unnamed_36
Caption: JSD predicted at least one TF in 33 % cell subpopulations in contrast to 8**5**  Supplementary Data 5
Genes (14): PTF1A, TCF21, HOXC4, SPIB, POU4F2, TBX19, BARHL2, AIRE, MNX1, TBX5, HOXA3, TAL2, DMBX1, GATA1

Column: 41467_2018_5016_MOESM8_ESM.xls-Sheet1-Unnamed_37
Caption: JSD predicted at least one TF in 33 % cell subpopulations in contrast to 8**5**  Supplementary Data 5
Genes (10): TLX2, GATA3, FEZF1, FOXN4, SIX1, PRDM8, IRX3, RFX6, FOXD4, PAX9

Column: 41467_2018_5016_MOESM8_ESM.xls-Sheet1-Unnamed_38
Caption: JSD predicted at least one TF in 33 % cell subpopulations in contrast to 8**5**  Supplementary Data 5
Genes (8): ELF3, TULP1, GRHL3, SEBOX, DMRT3, LMX1A, ESRRB, ZSCAN10

Column: 41467_2018_5016_MOESM8_ESM.xls-Sheet1-Unnamed_39
Caption: JSD predicted at least one TF in 33 % cell subpopulations in contrast to 8**5**  Supplementary Data 5
Genes (7): HOXA3, HOXC9, ESR2, NR0B2, UNCX, CDX4, TBX19

Column: 41467_2018_5016_MOESM8_ESM.xls-Sheet1-Unnamed_40
Caption: JSD predicted at least one TF in 33 % cell subpopulations in contrast to 8**5**  Supplementary Data 5
Genes (10): SOX15, EBF3, PAX7, ZFP69, HOXD10, ATOH1, MLXIPL, ARID3C, BATF3, PITX2

Column: 41467_2018_5016_MOESM8_ESM.xls-Sheet1-Unnamed_41
Caption: JSD predicted at least one TF in 33 % cell subpopulations in contrast to 8**5**  Supplementary Data 5
Genes (53): ONECUT1, VAX1, HSF4, TCF15, HNF1A, IRX6, GBX1, PRDM12, KLF1, SNAI1, PROP1, BHLHA9, ISL1, SNAI3, SOX30, TBX10, PPARG, HMGB4, SALL4, VDR, SPDEF, NEUROD4, MAFA, MESP2, GLIS1, KLF14, LHX8, GSX2, POU1F1, AR, MEOX2, IKZF3, ZNF296, MYF5, ATOH7, ISX, NOTO, NR5A1, DRGX, BARHL1, LHX6, NFE2, PAX5, MESP1, FOXA3, HES7, VSX2, WT1, TBXT, POU6F2, INSM2, MSC, CEBPE

Column: 41467_2018_5016_MOESM8_ESM.xls-Sheet1-Unnamed_42
Caption: JSD predicted at least one TF in 33 % cell subpopulations in contrast to 8**5**  Supplementary Data 5
Genes (8): EBF4, NR2F1, DMRTB1, TFAP2B, IRX1, DCDC2, OLIG2, SOX10

Column: 41467_2018_5016_MOESM8_ESM.xls-Sheet1-Unnamed_43
Caption: JSD predicted at least one TF in 33 % cell subpopulations in contrast to 8**5**  Supplementary Data 5
Genes (10): CREB3L4, DMRTA1, MEF2B, EN2, TULP2, ST18, HOXD1, SP7, ISL2, AHRR

Column: 41467_2018_5016_MOESM8_ESM.xls-Sheet1-Unnamed_44
Caption: JSD predicted at least one TF in 33 % cell subpopulations in contrast to 8**5**  Supplementary Data 5
Genes (9): FOXM1, E2F8, DLX1, MYBL1, SP8, OLIG3, DLX2, HELT, TFAP2E

Column: 41467_2018_5016_MOESM8_ESM.xls-Sheet1-Unnamed_45
Caption: JSD predicted at least one TF in 33 % cell subpopulations in contrast to 8**5**  Supplementary Data 5
Genes (10): ALX1, TBX2, TBX4, VSX1, FOXC2, TBX1, ERG, TCF21, FOXL2, NFATC4

Column: 41467_2018_5016_MOESM8_ESM.xls-Sheet1-Unnamed_46
Caption: JSD predicted at least one TF in 33 % cell subpopulations in contrast to 8**5**  Supplementary Data 5
Genes (10): HOXC10, HOXC8, TBX4, HOXA7, HOXC11, HOXA10, HOXA11, HOXC6, HOXC9, HOXA13

Column: 41467_2018_5016_MOESM8_ESM.xls-Sheet1-Unnamed_47
Caption: JSD predicted at least one TF in 33 % cell subpopulations in contrast to 8**5**  Supplementary Data 5
Genes (8): EMX2, NR5A1, PRDM13, GFI1, GFI1B, MYOG, IKZF3, DBX2

Column: 41467_2018_5016_MOESM8_ESM.xls-Sheet1-Unnamed_50
Caption: JSD predicted at least one TF in 33 % cell subpopulations in contrast to 8**5**  Supplementary Data 5
Genes (18): PAX1, TBX10, ZSCAN5B, MNX1, BARX2, FIGLA, NEUROG3, ATOH7, FOXE3, TFAP2D, HES2, BATF2, HMX3, EMX1, BHLHE23, POU4F2, NOBOX, NR2E3

Column: 41467_2018_5016_MOESM8_ESM.xls-Sheet1-Unnamed_52
Caption: JSD predicted at least one TF in 33 % cell subpopulations in contrast to 8**5**  Supplementary Data 5
Genes (7): GCM2, HOXD12, PHOX2B, PROP1, FEZF1, IRX6, L3MBTL4

Column: 41467_2018_5016_MOESM8_ESM.xls-Sheet1-Unnamed_53
Caption: JSD predicted at least one TF in 33 % cell subpopulations in contrast to 8**5**  Supplementary Data 5
Genes (10): NR1H4, EBF2, TBX1, DMBX1, FOXD1, ALX1, FERD3L, PAX3, SIM1, NR2F1

Column: 41467_2018_5016_MOESM8_ESM.xls-Sheet1-Unnamed_54
Caption: JSD predicted at least one TF in 33 % cell subpopulations in contrast to 8**5**  Supplementary Data 5
Genes (8): NEUROD2, TBX19, VAX1, KLF8, SRY, SEBOX, JDP2, HOXA1

Column: 41467_2018_5016_MOESM8_ESM.xls-Sheet1-Unnamed_55
Caption: JSD predicted at least one TF in 33 % cell subpopulations in contrast to 8**5**  Supplementary Data 5
Genes (10): SIX3, HNF4A, FOXA3, GSC, HNF1B, FOXA1, FOXQ1, EN1, CREB3L3, FOXA2

Column: 41467_2018_5016_MOESM8_ESM.xls-Sheet1-Unnamed_56
Caption: JSD predicted at least one TF in 33 % cell subpopulations in contrast to 8**5**  Supplementary Data 5
Genes (10): PITX3, INSM1, TFAP2B, DMRTB1, PAX9, HES3, SIX6, OLIG3, EGR4, NKX2-6

Column: 41467_2018_5016_MOESM8_ESM.xls-Sheet1-Unnamed_57
Caption: JSD predicted at least one TF in 33 % cell subpopulations in contrast to 8**5**  Supplementary Data 5
Genes (12): SPZ1, HOXD4, ESX1, POU5F2, NKX2-2, FOXE3, IRX6, GSC2, FEZF2, HSF4, NKX2-8, NKX2-4

Column: 41467_2018_5016_MOESM8_ESM.xls-Sheet1-Unnamed_58
Caption: JSD predicted at least one TF in 33 % cell subpopulations in contrast to 8**5**  Supplementary Data 5
Genes (10): PRDM13, FOXN1, PAX5, ZNF648, TLX3, FOXD4, ZFP92, SIM1, FOXA1, RHOXF2B

Column: 41467_2018_5016_MOESM8_ESM.xls-Sheet1-Unnamed_59
Caption: JSD predicted at least one TF in 33 % cell subpopulations in contrast to 8**5**  Supplementary Data 5
Genes (10): RORC, FOXD4L1, PAX1, NEUROD1, HOXC10, GFI1, NR0B2, FOXR1, POU4F3, GATA1

Column: 41467_2018_5016_MOESM8_ESM.xls-Sheet1-Unnamed_60
Caption: JSD predicted at least one TF in 33 % cell subpopulations in contrast to 8**5**  Supplementary Data 5
Genes (10): PAX8, MAEL, ZNF541, ZNF366, ALX4, BARHL2, HOXD8, ZIC1, ZIM2, DMRT3

Column: 41467_2018_5016_MOESM8_ESM.xls-Sheet1-Unnamed_61
Caption: JSD predicted at least one TF in 33 % cell subpopulations in contrast to 8**5**  Supplementary Data 5
Genes (10): HOXC4, TPRX1, RAX, DBX2, HOXC5, FOXS1, HOXD3, HOXC8, MEOX1, TLX2

Column: 41467_2018_5016_MOESM8_ESM.xls-Sheet1-Unnamed_62
Caption: JSD predicted at least one TF in 33 % cell subpopulations in contrast to 8**5**  Supplementary Data 5
Genes (10): HOXB4, PITX1, NRL, YBX2, SIX2, NR1H4, NKX2-8, FOXN1, HNF4G, INSM2

Column: 41467_2018_5016_MOESM8_ESM.xls-Sheet1-Unnamed_63
Caption: JSD predicted at least one TF in 33 % cell subpopulations in contrast to 8**5**  Supplementary Data 5
Genes (10): PITX3, ZNF383, SPIB, IRF6, NOTO, IKZF1, RFX8, NKX6-1, FOXG1, TBX5

Column: 41467_2018_5016_MOESM8_ESM.xls-Sheet1-Unnamed_64
Caption: JSD predicted at least one TF in 33 % cell subpopulations in contrast to 8**5**  Supplementary Data 5
Genes (10): ALX4, ASCL2, FEZF1, FOXH1, TBX22, TBX15, PRDM12, RAX2, EHF, NKX2-1

Column: 41467_2018_5016_MOESM8_ESM.xls-Sheet1-Unnamed_65
Caption: JSD predicted at least one TF in 33 % cell subpopulations in contrast to 8**5**  Supplementary Data 5
Genes (11): MECOM, SOX18, SOX7, TBX1, LHX6, ERG, MANEA, SOX17, HHEX, ZNF366, BCL6B

Column: 41467_2018_5016_MOESM8_ESM.xls-Sheet1-Unnamed_66
Caption: JSD predicted at least one TF in 33 % cell subpopulations in contrast to 8**5**  Supplementary Data 5
Genes (10): CERS3, DUX4, HOXC6, CRX, HOXD10, SHOX2, DLX1, ETV3L, GCM2, HOXA3

Column: 41467_2018_5016_MOESM8_ESM.xls-Sheet1-Unnamed_67
Caption: JSD predicted at least one TF in 33 % cell subpopulations in contrast to 8**5**  Supplementary Data 5
Genes (10): SPI1, MAF, EGR4, IRF5, PRDM1, IRF8, GCM2, TFEC, CEBPD, HOXB2

Column: 41467_2018_5016_MOESM8_ESM.xls-Sheet1-Unnamed_68
Caption: JSD predicted at least one TF in 33 % cell subpopulations in contrast to 8**5**  Supplementary Data 5
Genes (10): FOXE1, EHF, PRDM6, FOXP3, MEIS2, FOXN1, NPAS1, ZNF80, AIRE, HOXA1

Column: 41467_2018_5016_MOESM8_ESM.xls-Sheet1-Unnamed_69
Caption: JSD predicted at least one TF in 33 % cell subpopulations in contrast to 8**5**  Supplementary Data 5
Genes (10): ST18, ZNF676, ZNF831, CERS3, NHLH1, PITX2, NEUROD6, EBF2, BHLHE22, HNF1A

Column: 41467_2018_5016_MOESM8_ESM.xls-Sheet1-Unnamed_70
Caption: JSD predicted at least one TF in 33 % cell subpopulations in contrast to 8**5**  Supplementary Data 5
Genes (10): ONECUT2, SIM1, ZNF732, PRDM12, NKX6-2, POU4F2, BARX1, OSR1, FOXD2, ZNF296

Column: 41467_2018_5016_MOESM8_ESM.xls-Sheet1-Unnamed_71
Caption: JSD predicted at least one TF in 33 % cell subpopulations in contrast to 8**5**  Supplementary Data 5
Genes (10): EMX2, GATA6, ZNF354C, ZSCAN5A, NKX2-3, TBX22, SIX3, ZNF831, HOXB4, BATF3

Column: 41467_2018_5016_MOESM8_ESM.xls-Sheet1-Unnamed_72
Caption: JSD predicted at least one TF in 33 % cell subpopulations in contrast to 8**5**  Supplementary Data 5
Genes (10): NKX2-3, VAX1, VSX1, TFCP2L1, HOXB5, NEUROG1, NEUROD4, HESX1, ATOH7, PAX9

Column: 41467_2018_5016_MOESM8_ESM.xls-Sheet1-Unnamed_73
Caption: JSD predicted at least one TF in 33 % cell subpopulations in contrast to 8**5**  Supplementary Data 5
Genes (10): PHOX2B, PHOX2A, RXRG, LHX4, MYF6, OVOL2, ISL1, ISL2, VDR, SIM2

Column: 41467_2018_5016_MOESM8_ESM.xls-Sheet1-Unnamed_74
Caption: JSD predicted at least one TF in 33 % cell subpopulations in contrast to 8**5**  Supplementary Data 5
Genes (10): OLIG2, TBX20, DMRT2, SOX10, ANKRD30A, OLIG1, OVOL2, ZNF846, PAX1, FOSL1

Column: 41467_2018_5016_MOESM8_ESM.xls-Sheet1-Unnamed_75
Caption: JSD predicted at least one TF in 33 % cell subpopulations in contrast to 8**5**  Supplementary Data 5
Genes (10): TBX18, FOXC2, ZIC1, OSR1, HIC1, TBX2, HEYL, ZIC4, FOXS1, NKX3-2

Column: 41467_2018_5016_MOESM8_ESM.xls-Sheet1-Unnamed_76
Caption: JSD predicted at least one TF in 33 % cell subpopulations in contrast to 8**5**  Supplementary Data 5
Genes (10): MESP2, GATA1, SP5, NKX2-8, NRL, ZNF496, PITX1, POU3F3, KLF1, MYF6

Column: 41467_2018_5016_MOESM8_ESM.xls-Sheet1-Unnamed_77
Caption: JSD predicted at least one TF in 33 % cell subpopulations in contrast to 8**5**  Supplementary Data 5
Genes (10): RHOXF1, HNF4A, HOXA5, MSC, DMRTA1, MESP2, GBX2, CRX, FOXD4L1, TFAP2C

Column: 41467_2018_5016_MOESM8_ESM.xls-Sheet1-Unnamed_78
Caption: JSD predicted at least one TF in 33 % cell subpopulations in contrast to 8**5**  Supplementary Data 5
Genes (10): ZSCAN5B, NR0B1, NR5A2, ZNF99, GFI1, MESP2, FOXB1, FOXD4L1, TBX5, HNF1A

Column: 41467_2018_5016_MOESM8_ESM.xls-Sheet1-Unnamed_79
Caption: JSD predicted at least one TF in 33 % cell subpopulations in contrast to 8**5**  Supplementary Data 5
Genes (10): HOXD10, HESX1, SIX2, ARX, ZIC5, ZNF467, SP5, HES7, PAX9, HELT

Column: 41467_2018_5016_MOESM8_ESM.xls-Sheet1-Unnamed_80
Caption: JSD predicted at least one TF in 33 % cell subpopulations in contrast to 8**5**  Supplementary Data 5
Genes (10): MSX1, SPIB, NKX2-4, HMX1, TP73, ZNF80, PROX2, LHX3, HNF4G, PRDM16

Column: 41467_2018_5016_MOESM8_ESM.xls-Sheet1-Unnamed_81
Caption: JSD predicted at least one TF in 33 % cell subpopulations in contrast to 8**5**  Supplementary Data 5
Genes (10): NR1I2, NRL, CERS3, TLX2, KLF15, IRX4, POU3F3, HOXB8, MKX, VAX1

Column: 41467_2018_5016_MOESM8_ESM.xls-Sheet1-Unnamed_82
Caption: JSD predicted at least one TF in 33 % cell subpopulations in contrast to 8**5**  Supplementary Data 5
Genes (10): PRDM13, POU2F3, NKX2-1, OLIG3, PAX3, ZNF837, HELT, PTF1A, NR2E1, KLF1

Column: 41467_2018_5016_MOESM8_ESM.xls-Sheet1-Unnamed_83
Caption: JSD predicted at least one TF in 33 % cell subpopulations in contrast to 8**5**  Supplementary Data 5
Genes (10): HOXA10, FEZF2, AIRE, FOXG1, TFAP2E, NOTO, ETV4, HOXC6, TCF21, HOXC10

Column: 41467_2018_5016_MOESM8_ESM.xls-Sheet1-Unnamed_84
Caption: JSD predicted at least one TF in 33 % cell subpopulations in contrast to 8**5**  Supplementary Data 5
Genes (10): ZNF774, FERD3L, ZSCAN1, NFE2, GFI1, RHOXF1, ZNF699, NR1I2, HNF1A, MKX

Column: 41467_2018_5016_MOESM8_ESM.xls-Sheet1-Unnamed_85
Caption: JSD predicted at least one TF in 33 % cell subpopulations in contrast to 8**5**  Supplementary Data 5
Genes (10): EMX2, POU2F3, BARHL2, POU4F1, BNC1, ZNF728, IRF6, ETV7, DLX1, ZNF729

Column: 41467_2018_5016_MOESM8_ESM.xls-Sheet1-Unnamed_86
Caption: JSD predicted at least one TF in 33 % cell subpopulations in contrast to 8**5**  Supplementary Data 5
Genes (10): HSF4, HMX2, WT1, SOX14, GATA5, MESP1, SOHLH2, FEV, IRF4, GATA3
